Source: Rummagene, which extracts columns of genes from supplementary tables. Genes are given as human symbols even where the study used another organism, and not in the table's order.

Genes (554): ABLIM1 ACADS ACOD1 ACTB ACTC1 ACTR3C ADAMTS16 ADAMTS3 ADCY3 ADRA2A AJUBA AKR1A1 AKR1D1 ALOX12 AMDHD2 ANK3 ANXA7 APBB1 API5 APLP1 APLP2 APOBEC3B APRT ARFGEF1 ARL3 ARMC1 ARPC5L ASS1 ATG3 ATP10B ATP5MC2 ATP6V0E2 ATXN3 BAHD1 BAX BCL2 BGN BMP7 C12orf57 C1QTNF3 C1orf21 C4BPB C6 CA2 CAB39 CACNA2D4 CAPN2 CAPN3 CAPNS1 CAPZB CARD9 CARMIL2 CASP9 CCL22 CCNL1 CCR1 CCR7 CCT3 CD40 CD40LG CD44 CD46 CD70 CD74 CD81 CD86 CD9 CDA CDC25A CDH26 CDK16 CDK6 CDK9 CEL CELA2A CELF6 CEND1 CEP120 CEPT1 CFL2 CHCHD4 CHD2 CHD4 CHD6 CHRM1 CIITA CKS2 CLEC4A CLEC7A CLVS1 CMTM8 CNKSR2 CNN1 CNPY2 CNPY3 CNTNAP1 COL11A1 COL13A1 COL18A1 COL27A1 COL4A6 COLEC12 CPOX CPVL CREB1 CREBRF CSE1L CSPP1 CSRP3 CTNND2 CTSC CTSS CWC27 CYB5A DAB1 DACH1 DALRD3 DBP DCK DCX DDIT4 DDX19A DDX60 DEK DHX32 DISC1 DLGAP2 DMD DMTF1 DMTN DNA2 DNAI1 DPF1 DPF3 DUSP23 DUSP4 ECE1 EDEM2 EDN1 EFNB3 EGF EGR3 EIF2B4 EIF3H ELF4 EMILIN3 EMP1 EP300 EPN3 ERG ERH ESAM EVPL EYA3 FAM131B FAM234A FBN2 FCGRT FEZF2 FFAR4 FGD4 FGF19 FGF21 FGF7 FGFR1 FIS1 FLT1 FNBP1L FOXJ3 FOXN3 FOXR1 FRMD6 FRY FTHL17 FZD1 G3BP2 GAB2 GALNT2 GAPVD1 GAS6 GATA3 GBP4 GDE1 GEMIN4 GEN1 GGPS1 GID8 GJA1 GLUD1 GLYAT GLYATL1 GNA11 GNB4 GOLM2 GORASP1 GORASP2 GPD1 GPR12 GPR3 GPRC6A GPX1 GSK3B GSTM2 GTSE1 GUK1 H2AX HADH HAGH HCAR1 HDX HFM1 HK2 HMGA1 HOXB6 HRH3 HS3ST1 HSD17B1 HSD17B8 HSPA8 HTR5A HTRA1 ID1 IDUA IFI44 IFNAR1 IFNAR2 IKBKB IL10 IL18BP IL32 INPP4A INPP4B INPP5D ISL1 JUP KCNG1 KCNK2 KCNMB3 KCNQ1 KCTD4 KDELR2 KDM4A KHDRBS3 KIF21A KITLG KLF11 KLF4 KLF5 KLK8 KNL1 KRI1 KRR1 KRT34 KRT85 KRTCAP2 LCLAT1 LCOR LILRB1 LOXL3 LOXL4 LPAR1 LRATD1 LRMDA LSM11 LSM12 MAF MAN2A2 MAP3K5 MAP3K7 MARCO MATR3 MCC MDM2 MEPCE MEX3B MGARP MGAT5B MIB1 MILR1 MMP24 MMP9 MND1 MOAP1 MOSMO MPC1 MPV17L MRAP2 MRPL18 MRPL42 MRPS6 MSH2 MSH5 MSN MTHFR MYD88 MYH4 MYOF MYRF NANOS1 NDUFAF6 NEK4 NEURL2 NEUROG2 NEUROG3 NF2 NFATC1 NFIX NFXL1 NGFR NHERF1 NID1 NINJ1 NLRC4 NME1 NNMT NOD2 NPAS2 NPM1 NPR3 NPTX2 NR3C2 NR5A1 NREP NRG1 NRG2 NRIP2 NRK NRXN1 NTN4 NUP153 NUP155 NUP62CL NUPR1 ODAD3 OGT OR4K2 OSR1 OTX1 P2RY6 PADI4 PAFAH1B1 PALMD PCDH7 PCDHGC3 PCLAF PCSK1N PCSK9 PCYT2 PDCD2 PDE1C PDE4D PDE5A PDK1 PDP1 PEG3 PELI2 PGBD3 PHF21B PIK3CA PIK3R3 PIKFYVE PLAUR PLBD1 PLEKHA1 PLEKHA6 PLK1 PLK2 PNLIPRP2 PNP POFUT1 POLE POLR1G POP1 POSTN POU3F1 POU3F4 POU4F1 PPL PPP1R14D PPP1R15A PPP1R26 PPP1R3E PPP2R2A PRDM12 PRKACB PRKCA PRKD2 PRKDC PRODH PRORP PROS1 PRRX1 PRSS2 PSAT1 PSMD6 PSME4 PSMF1 PTCHD4 PTGR3 PTGS1 PTMA PTPRJ PTS PURA PURG RAB27A RAB29 RAB3IL1 RAB6C RAD23B RAPGEF3 RASGRP2 RASGRP3 RASL12 RB1 RBM26 RDH10 RETREG2 RFC3 RFXANK RGMA RNF121 RNF144B RNF168 RNF19B RPA2 RPL22 RPL34 RPN1 RPS6KA5 RRAD RRP7A RXFP1 SAXO6 SC5D SCIN SCN3B SDC3 SEL1L SELL SEZ6 SGSM2 SH3BGRL2 SH3BP4 SHH SHISAL1 SHKBP1 SKAP1 SLC25A4 SLC35F5 SLC38A11 SLCO2B1 SMPD1 SNX27 SNX4 SOD2 SOHLH2 SON SP4 SPATA2 SPOCK2 SPTLC2 SQSTM1 SRSF5 ST3GAL1 ST3GAL4 ST6GAL1 STAP2 STBD1 STK26 STK32C STON1-GTF2A1L STX16 SUFU SYNM SYNPR TBCC TBCD TCF3 TCF7L1 TESC TGFBI TGM1 TGM2 THBD THBS2 THEMIS2 TLR4 TMEM131L TMEM132A TMEM132E TMEM156 TMEM203 TMEM69 TMLHE TNFRSF18 TNFRSF1B TNFRSF25 TNFRSF9 TNFSF9 TNIP1 TNRC6B TNS1 TOR1A TOX3 TP63 TPD52L1 TPH2 TPM3 TRA2B TRAPPC10 TRAPPC14 TRIM2 TRIM34 TSLIG3B TSLP TSPAN1 TSPAN15 TXNRD1 TYK2 UBD UBE2M UBE2S UBE2V2 UBR4 UNKL UPF3B UQCRC2 USP36 VAMP5 VCAM1 VIM VIP VPS16 VPS37B WASF1 WDR54 WNK3 WNT5A WRAP53 WWTR1 XBP1 YES1 YTHDC1 YY1 ZBTB10 ZBTB46 ZFP91 ZFPM2 ZIC4 ZNF395 ZNF407 ZNF557 ZPBP2
Column: EMS117977-supplement-Supplementary_Data2.xlsx-6235_preselected_GeneSets-Unnamed_227
Caption: run the final BubbleMap analysis, we used a total of 24 selected gene sets (**Supplementary Data 2**)

Genes (548): AAMP ABCC2 ABCC4 ABCG2 ABLIM1 ACAN ACTN2 ACTR2 ADAM11 ADAMTS13 ADAMTSL5 ADCY2 ADCYAP1 ADGRF1 ADGRL1 AGT AGXT AIFM2 ALDH1A2 ALDOA ALK AMER1 ANGPTL4 ANKRD55 ANO5 ANXA11 ANXA13 APLP1 APOBR APOC1 ARF6 ARHGDIB ARHGEF18 ARPC3 ARPP21 ARRB2 ASPM ATAT1 ATP5F1B ATP7A BAG5 BBS1 BCL2 BCL6 BEX5 BMP15 BMPR1B BOK BOLA2 BRD3OS BRK1 C3 C5orf15 C5orf46 C8G CABLES1 CAMKMT CAPNS1 CASP8 CASP9 CATSPER2 CAV2 CAVIN2 CCDC107 CCL15 CCL19 CCL22 CCL5 CCL8 CCND3 CD19 CD244 CD40LG CD44 CD5 CDC25A CDC42BPA CDH2 CEBPA CEBPE CEL CELA2B CELSR2 CEP95 CES5A CHD2 CHD5 CHD6 CHD7 CHMP5 CHRM1 CHST2 CHST9 CLIC3 CMPK1 CNKSR3 CNTD1 COCH COL27A1 COL4A5 COL5A1 COMMD4 COMMD7 COPB1 COPS3 CTDSPL2 CTNND2 CTSF CTSG CTTNBP2NL CWC27 CYBRD1 CYP39A1 DCST2 DDR1 DDX11 DEFA5 DEFB127 DHRS3 DLC1 DLST DMAC2L DNAJA4 DNAJC15 DNAJC17 DUSP1 DUSP29 DUSP3 DUSP5 DYNLT5 DYRK2 EBI3 EFHD2 EGR2 EHD1 EHD4 EIF1AX EIF3I EIF4G1 ELMOD1 ELOC EPB41L3 ERG ERP29 ETNK2 ETS2 EYA1 FAH FAS FBXO11 FBXO21 FEZF2 FGA FGD1 FH FHL1 FIGN FILIP1 FKRP FLT3 FLT4 FNBP4 FOXF1 FRRS1L FSHB FURIN FXYD1 FYN GAB2 GAD1 GADD45B GAK GALNT3 GAP43 GCH1 GDPD1 GDPD2 GEN1 GGTLC3 GLA GNAI1 GNAO1 GOLGA1 GOLIM4 GOLPH3 GPC1 GPLD1 GPR162 GPR176 GPR65 GPSM3 GRK7 GRSF1 GSPT1 GZMH HDAC5 HIC2 HIVEP2 HMGA1 HMGCLL1 HNRNPH1 HOMER3 HOXA3 HOXC11 HS6ST3 HSPA5 IER2 IFNGR1 IFNL1 IFT57 IGDCC4 IGF2BP1 IL15 IL23A IL7 IMPDH1 ING3 IPO4 IRX3 IRX4 IRX5 ITGA7 IVD IVNS1ABP JAK3 JMJD1C JUNB KCNMA1 KCNN1 KCNN2 KDM3B KDM5B KGD4 KHDRBS1 KIAA1549L KIF23 KIF9 KIRREL3 KPNA3 KPNA5 KRT14 KRT8 KRT9 LAMA2 LCOR LDHD LEFTY1 LGALS9 LHX4 LIAS LIX1 LOXL3 LPAR3 LRBA LRFN4 LRSAM1 LYSMD2 LYZ MAF MAG MAGED2 MAGEH1 MAL MAL2 MAP3K20 MAP7D1 MBNL2 MCPH1 MDFI MDM2 ME3 MED26 MEGF10 METTL9 MFSD8 MIF MKX MMP10 MMP2 MNMIP1 MOB4 MPPED2 MRPL18 MRPL3 MRPL37 MRPS16 MRPS2 MSC MSH2 MSI1 MSR1 MTA2 MYB MYH1 MYRF N4BP1 NAALAD2 NADSYN1 NAGS NALF2 NAT1 NCAM1 NCDN NCF1 NCOA2 NDUFB11 NDUFB3 NEFH NEFM NFE2L3 NFRKB NFYA NICOL1 NKAIN3 NKRF NKX2-1 NLN NME1 NME4 NOTCH1 NPR2 NR3C1 NR3C2 NR4A3 NREP NRF1 NRGN NRIP3 NSMF NT5C3A NUMB NUP98 OAT OLR1 OR4K13 OR7G1 OTC OTX2 P2RY11 PAK1 PANK1 PCDH1 PCDH8 PDCD10 PDE8B PDGFA PDGFRL PDZK1IP1 PHEX PHF20L1 PHF8 PIGO PIGV PIH1D2 PKD2 PLA2R1 PLAAT4 PLAU PLK4 PLXND1 PMEPA1 PNKD POU2F1 POU3F2 PPARGC1A PPM1D PPP1R12C PPP1R15A PPP1R9B PPP2R1B PRDM10 PRDM16 PRDM2 PRKCD PRKCH PRKCQ PRKDC PRNP PROCR PRODH PRPF39 PRRG1 PSAT1 PSMB3 PSMD3 PSMG1 PTAFR PTCH1 PTCHD1 PTCHD4 PTGR3 PTPN21 PURG PUSL1 RAB5IF RAET1E RAP1GAP2 RASA4 RBM47 RC3H1 RELB RENBP RETREG1 REXO2 RHCG RIGI RIN2 RNF128 RNF43 ROM1 RP2 RPL10A RPL27 RPL38 RPTN RRM2B RTN4R RUNX1T1 RXRA RYBP S100A13 S1PR3 SCLT1 SCN1A SCN5A SEC16B SERBP1 SERPINC1 SERPINE2 SERPINF2 SEZ6L SEZ6L2 SF3B6 SFXN3 SH2D4A SHOX2 SIRT2 SKAP1 SLC16A11 SLC17A9 SLC25A13 SLC35D3 SLC37A3 SLC39A9 SLC5A1 SLC9A8 SLCO2A1 SMARCA1 SMARCA2 SMG1 SNN SNRPA SNRPC SNTB1 SNX24 SNX27 SNX7 SOCS3 SOX11 SPACA6 SPACA9 SPANXC SPAST SPN SPTBN1 SRCIN1 SSBP3 STC1 STC2 STEAP1 STEAP4 STK38L STMN1 STMN3 STX2 SUPT16H SYN1 SYT3 SYT7 TACR2 TAS2R13 TCF7L2 TEC TEX15 TFEB TGM1 TGM3 TINAG TLCD1 TLN1 TLR6 TMEM69 TMEM71 TMPRSS11F TMSB10 TNFRSF10C TNFRSF11A TNFRSF11B TNFRSF21 TNPO1 TNRC6A TPM2 TPPP3 TPR TRIP10 TSC22D3 TSLP TSPAN3 TSPAN4 TTBK2 TXN UBALD2 UBASH3B UBE2H UBR4 UBR5 UMPS UNC5C UQCRFS1 VAPB VASP VAT1 VPS11 VPS13C VPS16 VPS26A VPS36 WDFY1 WDR25 WIPF2 WNT2 WWTR1 YES1 YKT6 YWHAB ZBTB11 ZCCHC24 ZCWPW1 ZER1 ZFPM1 ZFPM2 ZNF239 ZNF573 ZNF668 ZNHIT6 ZP1 ZP4 ZPBP2
Column: EMS117977-supplement-Supplementary_Data2.xlsx-6235_preselected_GeneSets-Unnamed_228
Caption: run the final BubbleMap analysis, we used a total of 24 selected gene sets (**Supplementary Data 2**)

Genes (553): A2M AAMP ABLIM1 ACAD11 ACOT7 ACTN2 ACTRT1 ADARB1 AGT AKAP13 AKIP1 AMD1 AMH ANGPTL5 AP1M1 AP3M1 APAF1 APLN APOE APOL3 APPBP2 ARF1 ARHGAP28 ARHGEF10 ARHGEF2 ARHGEF3 ARHGEF9 ARL5B ARPP21 ATXN7L2 B4GALT5 BABAM2 BACE1 BAHD1 BANP BARX2 BCL2L10 BCOR BIRC7 BLOC1S5 BMP4 BNIP2 BPI BPIFA1 BRICD5 BTF3L4 C1QTNF3 C1QTNF5 C1QTNF6 C1QTNF7 C1R C5AR1 CACNA1C CALD1 CALML3 CAMK2G CAMKMT CASQ2 CBARP CCDC6 CCL3 CCNB2 CCND1 CCR2 CCT8L2 CD180 CD24 CD5 CD86 CD8A CDC25A CDH5 CDK14 CDKL5 CDKN1A CDKN1B CDKN1C CEBPE CELA3A CENPB CFH CHD2 CHD4 CHI3L1 CHST1 CILK1 CLCA2 CLCN1 CLDN7 CLEC18C CLEC6A CLMP CLN8 CMKLR1 CNGA1 CNNM4 CNTNAP3 CNTROB COL13A1 COL21A1 COL4A4 COL5A2 COL9A1 COMMD3 COPG2 CORO2A COX17 CREB1 CREM CSF2 CSF3 CST3 CST6 CTCF CTSD CTSK CXCL1 CXCR4 CYB5R1 CYP1B1 DALRD3 DBI DDIT3 DHH DLL4 DLST DNAI4 DNAJB9 DOCK4 DOCK8 DPF3 DPH1 DRD5 DTX3 DYNC1LI2 DYNLL1 E2F8 EEA1 EFHD2 EGR1 EGR2 EGR3 EHD2 EHD3 ELMO1 ELN ELP5 EMCN EMSY ENHO ENO2 ENPP1 ENTREP2 EPC1 EPN2 EPN3 ERF ETS1 EXTL2 EYA1 F13A1 FAM13B FAM81B FAP FAS FBXO11 FBXO33 FCGRT FEZF2 FGD4 FGF22 FGFR1 FIGN FKBP2 FKBP3 FKBP7 FLNA FLNB FOXJ2 FOXP3 FSCN1 FSTL3 FUNDC1 G3BP1 G3BP2 G6PC1 GABRQ GALK1 GAR1 GAS6 GBF1 GCK GDI1 GEN1 GJA1 GM2A GMNN GPR132 GPR143 GPR152 GPR162 GPR68 GPRC5B GRB2 GSC GSPT1 GSTK1 GSX1 HAX1 HCN2 HDAC4 HDAC8 HDX HEPACAM HIC1 HIF3A HIP1 HJURP HLA-DRB3 HNRNPL HOXC10 HOXC11 HS3ST5 HSD17B8 ICAM2 IER2 IFIT2 IFNA8 IFNAR2 IFNG IGBP1 IGF1R IGFBP4 IL4I1 IL6 IL6ST ING4 INHA INPP5D IP6K2 IRX4 IRX5 IRX6 ITGB1 ITPK1 ITPRIPL2 JMJD1C KANSL1 KCNA6 KCNC1 KDM3A KIFAP3 KIFBP KIR2DL1 KIRREL2 KLF3 KLHL13 KLK3 KMT5B KRT15 KRT16 KRTAP15-1 KYAT3 LAMA3 LAPTM5 LCK LDLR LEFTY2 LGALS3BP LIF LILRA3 LIPC LITAF LONRF3 LOXL4 LPCAT3 LRRC34 LRRFIP2 MACROD2 MAGEF1 MAP1B MAP3K3 MAPK1 MATK MBNL1 MCM4 MDH2 MED24 MFGE8 MFN1 MID1IP1 MMD MPPED2 MREG MRPL14 MRPS18A MRPS35 MRTO4 MSH5 MT1E MTHFR MTPN MUCL3 MYB MYBL1 MYL11 MYL12A MYL6 MYO1C MYO1D NADK NAV2 NAV3 NCDN NCEH1 NCOA2 NCR3 NDP NDUFA5 NDUFS1 NDUFS2 NEDD4L NEK5 NELFE NFATC4 NFIB NFIX NHS NIPBL NKX2-5 NOL6 NOLC1 NOS2 NOX4 NPFFR2 NPM1 NPNT NPTX1 NR4A1 NR4A3 NRL NRP1 NRP2 NSA2 NUMB NUP85 OR10J1 OR2T10 OR4K17 OSR1 OSR2 OTUD4 P3H3 PALS1 PANK1 PCBP2 PCDH9 PCLAF PDE4D PDE5A PDE6B PDPK1 PEG3 PHACTR1 PHYH PHYKPL PIAS1 PIGR PIGW PIK3R4 PKHD1L1 PKN3 PLA2G4A PLPP3 PLTP PMAIP1 PMEPA1 POLA2 POLE2 POLG2 POLR2L POLR3A POU2F1 POU3F2 PPM1B PPP1R1A PPP3CA PRDX1 PRIM2 PRKCE PRKCG PROC PSMA5 PSMC6 PSMD4 PSTPIP1 PTCHD1 PTGR3 PTPN2 PURG RAB5B RALGPS2 RAMP1 RAPGEF3 RASGEF1B RASGRP2 RCOR1 RECK REL RELL2 RET RETREG2 REXO2 RHOA RHOB RHOBTB1 RNASE2 RNF44 RNPS1 ROM1 RPL26 RPL8 RTRAF S100PBP SAXO6 SBNO2 SC5D SCML4 SCN10A SCNM1 SDC1 SEC16B SELPLG SEMA3A SEMA7A SERINC5 SERPINC1 SERPINI1 SH3GLB1 SIVA1 SKIC8 SLC11A1 SLC12A5 SLC16A11 SLC25A22 SLC2A1 SLC30A5 SLC39A8 SLC4A10 SLC60A1 SLC7A11 SLC7A2 SLCO4C1 SMC6 SMCO4 SNF8 SNRK SNX13 SNX15 SNX6 SON SOX14 SP3 SP6 SPINT2 SPP1 SPSB4 SRC SRGAP3 SRPK1 SRSF10 SRSF5 SSR4 SSX5 ST3GAL4 STAT5A STX7 SULT2B1 SUSD4 SYN1 SYN2 SYNJ1 SYT10 SYTL2 TACR3 TAF1B TAF7 TANC1 TAPBPL TBC1D10C TBX1 TEFM TGFB3 TGIF1 TGM4 TGM7 TIMM10 TM9SF4 TNFRSF14 TNR TNXB TOP6BL TP63 TPM3 TRAPPC6A TREM1 TRIB2 TRIM34 TRIM62 TRIR TSG101 TSPAN7 TTI1 TUBB2A UBA52 UBASH3B UBB UBE2K UBE2V1 UBL5 UFD1 UGT2B10 ULBP1 UNKL UQCRQ USP1 USP12 USP18 USP34 VAT1 VLDLR VPREB3 VPS16 VSNL1 VSTM2L WASHC2C WBP1L WDFY3 WDR33 WFDC2 WHAMM WNT7A WRAP53 YTHDC1 YWHAB ZDHHC24 ZFP91 ZNF362 ZNF408 ZNF436 ZNF668 ZNF827 ZNF91
Column: EMS117977-supplement-Supplementary_Data2.xlsx-6235_preselected_GeneSets-Unnamed_229
Caption: run the final BubbleMap analysis, we used a total of 24 selected gene sets (**Supplementary Data 2**)

Genes (549): ABCE1 ABCF2 ACAN ACO1 ACRV1 ACTB ADCY1 ADO ADRB2 AGER AGR2 ALAS2 ALDH1A1 ANKDD1A ANKFY1 APEX1 ARG1 ARHGAP1 ARHGEF18 ARID1A ARRB2 ASNS ATAD2 ATP13A2 ATP5MC2 ATP6V1D ATP6V1H ATXN7L2 AURKB B3GALNT1 B4GALT5 BAHD1 BAMBI BARD1 BBS2 BCAN BEND4 BEST2 BET1 BICRA BSPRY BTBD10 C12orf57 C1QTNF3 C1QTNF6 C7 CA7 CAB39 CABP1 CACNA1A CAPN12 CARMIL3 CASK CASP1 CCDC60 CCL20 CD200 CD47 CD83 CD93 CDH22 CDH9 CDK7 CDYL CELA3B CELF4 CENPH CENPM CEP350 CGAS CHD2 CHD5 CHD6 CHI3L1 CHMP4B CLCNKA CLDN5 CLIC2 CLVS1 CNNM2 CNNM3 COL1A1 COL4A3 COL4A4 COL4A6 COL5A3 COX8C CPEB1 CREG1 CRH CRISPLD1 CSF3 CTBP2 CTNND1 CTSF CTSZ CXCL2 CXCL8 CXCL9 CXCR1 CYB5R1 CYBA CYLC1 CYP7B1 DAZAP2 DCAF1 DCK DCX DDOST DEFA1B DGKA DHODH DHRS3 DLG5 DMC1 DNAJA1 DPF3 DPY19L4 DSG2 DUSP19 EBF1 ECE1 EDA EDC4 EGLN2 EGR3 EIF1 EIF1AX EIF2AK1 EIF2AK4 EIF4E EIF4G1 ELK4 EMC7 EML1 ENO3 ENPEP EOLA1 ERBB2 ERF ERG ERRFI1 EZR FABP5 FAM76A FAM78A FAM91A1 FASTK FAU FBXO32 FBXO9 FCER1A FES FOXM1 FOXP2 FOXP3 FSHB FUCA1 FURIN FYB1 FZD2 FZD4 GABRD GAST GCC2 GFI1 GFOD1 GLCE GLIPR1 GMPPB GNAO1 GOLGA2 GPD2 GPR17 GPRC5D GPX4 GRB7 GRHPR GRID1 GSN GSPT1 GTF2A1 GTF2F1 GTF3C1 GTSE1 H3C12 HAT1 HCFC2 HDAC1 HEBP1 HEPH HIF1A HLA-A HMGB1 HOOK2 HOXA9 HOXC12 HPD HPRT1 HRH3 HS6ST2 HS6ST3 HSD17B6 HSP90B1 HSPB2 HSPD1 ID2 ID3 IFNA17 IFRD1 IGF2BP1 IKZF2 IL13RA1 IL1RAP IL2RB IL2RG IL6 INAVA ING1 ING3 ING4 INHBA INPP5D INPP5F IPO9 IRAG2 IRF9 IRX5 ISCA1 ISL1 ITGA8 IVD IVNS1ABP JUP KATNBL1 KBTBD8 KCNK6 KCNS3 KDM4D KIF9 KITLG KLHL13 KRT1 KRT7 KRT83 KRT84 KRTAP4-7 KRTCAP2 LAMB4 LCA5 LCAT LDHAL6B LEO1 LEP LETM1 LGALS2 LIMA1 LMO2 LPCAT1 LPIN1 LRG1 LRMDA LRP4 LRRC41 LSM4 MAF MAGEL2 MAP3K5 MAPK3 MARK3 MASTL MAZ MBNL1 MBNL2 MCC MCL1 MDFI ME2 MED24 MEGF8 MEPCE MFAP1 MGP MICA MIF MLXIP MPPED2 MRPL13 MRPL24 MSI1 MT4 MTF1 MYH10 MYLK3 MYO9B MYOZ2 MYPN MZT1 NAV3 NCALD NCAPH NCOA1 NCOA5 NDP NEDD8 NF1 NFAT5 NFATC1 NFE2 NFIX NFKB1 NFX1 NFYB NGFR NHLRC1 NIPBL NMI NOL4 NPY NRG1 NRP2 NUCLEOLIN NUP98 ODAD2 ODR4 OPCML OR2G3 OR4N5 OTOP2 OTUB1 OTX1 OTX2 PAFAH1B1 PAM PATL1 PAWR PCDH7 PCNT PDCD4 PDE5A PDGFB PEBP1 PFKL PIK3AP1 PIK3R3 PINX1 PLA2G1B PLA2G4C PLA2G7 PLAAT4 PLCB1 PLEKHA5 PLEKHB2 PLN PLP1 PLS1 PLXDC1 PNKD PNPLA7 POLH POLR1G POLR3C POU2F1 POU3F4 PPM1E PPM1K PRDM10 PRIM1 PRKCA PRKD1 PRMT1 PRMT2IP PROKR2 PRR5L PRSS12 PRSS23 PSD PSEN1 PSMA5 PSMB10 PSMB11 PSMC1 PSMD1 PSMD13 PSMD5 PSME2 PSMG1 PSORS1C2 PTCH1 PTGR3 PTPN11 PTPRC PTTG2 PTX3 PURA PYDC1 R3HDM1 RAB10 RABGAP1 RACK1 RAD51AP1 RAP1GAP RAPGEF4 RARA RASGRP2 RASGRP4 RBBP8 RBM12B RBP4 RDH10 RELL2 RELN RFNG RGS14 RHOH RIPK2 RNASEL RNASET2 RNF111 ROMO1 RPL23 RPL29 RPL3L RPL6 RPP30 RTEL1 RUNX2 RYK S100A10 S100B S100PBP SCG3 SCN3B SDC4 SDCCAG8 SEH1L SELP SGK2 SH2D1B SH3BGRL2 SH3GLB2 SHANK2 SHC3 SIGLEC1 SIRPA SKAP1 SLC12A2 SLC12A7 SLC17A4 SLC25A10 SLC25A16 SLC28A1 SLC36A3 SLC39A13 SLC39A7 SLC41A1 SLC5A8 SLC6A5 SMAP2 SMARCAD1 SNF8 SOAT1 SOX12 SOX4 SP3 SPATA32 SPINK1 SPINT1 SPOCD1 SPTB SRD5A1 SRI SSTR5 ST3GAL6 ST6GALNAC5 STC2 STOML2 SURF1 SVEP1 SWAP70 TAB3 TAS2R13 TCIM TCIRG1 TGFB2 TGM5 TIMM44 TLR5 TMED6 TMEM33 TMEM69 TMPRSS15 TNF TNFAIP2 TNFSF4 TNRC6A TNXB TOB1 TOMM22 TP53INP1 TPM2 TRIB2 TRIM25 TRIP13 TSC1 TSLP TSPAN14 TSPAN8 TST TTC23 TWF2 UBALD2 UBB UBE2L6 UBE2N UBE3A UBR5 UCK2 UGP2 USP39 UTP18 VAV1 VCAM1 VEGFD VPS11 VPS18 VSTM4 WDFY2 WDR19 WDR64 WNT1 WRAP53 XCR1 YOD1 YPEL5 YTHDC1 YWHAZ ZBTB14 ZBTB7A ZDHHC11 ZDHHC15 ZFAND6 ZFP36L1 ZFYVE27 ZNF302 ZNF608 ZNF827 ZRANB1 ZSWIM9
Column: EMS117977-supplement-Supplementary_Data2.xlsx-6235_preselected_GeneSets-Unnamed_230
Caption: run the final BubbleMap analysis, we used a total of 24 selected gene sets (**Supplementary Data 2**)

Genes (548): ACADVL ACOX1 ACTG1 ACTL8 ACVR2A ADCY3 ADD1 ADRA2C AGPS AHNAK AKAP17A AKIRIN2 ALAS2 ALDH1A2 ALOX5AP AMHR2 AMPD1 ANKRD1 ANXA3 AOC2 AP1S2 APOL1 ARHGAP6 ARHGEF12 ARPP19 ARRB1 ASAP2 ASB16 ATP1A3 ATP1B1 ATP2B4 ATP5PO ATP8A1 ATXN7L2 AVIL BBOF1 BCAP31 BCAT1 BCHE BCL2 BCL2L1 BCL2L2 BID BIN1 BIRC3 BIRC6 BOK BRD2 BRWD1 BTG2 BTG4 C11orf24 C1QC C1QTNF3 C5orf15 C8A CABP5 CALD1 CALM1 CAMK1D CAMK2B CAMK2D CAMTA1 CASP2 CASP8 CCDC174 CCDC60 CCDC86 CCL16 CCT6A CD1C CD1D CD2 CD34 CD36 CD44 CD55 CDC25A CDH2 CDKN3 CEBPE CELF4 CELSR2 CENPB CEP72 CEP95 CERS6 CFB CFH CHD1 CHD2 CHD4 CHGB CHI3L1 CHMP1A CIB1 CIITA CIMAP1A CLTC CLU CMA1 CNNM2 COL4A3 COL4A6 COL6A1 COL8A1 COMP COQ10B CORO2B CPAMD8 CREB5 CREBRF CRIPT CRYZ CSE1L CTSA CTSW CWC15 CXCL12 CYP27B1 CYP8B1 CYS1 DACH1 DDX18 DEF6 DEPDC7 DGKQ DHRS3 DHX58 DNAAF2 DNER DOC2B DOP1B DPYSL2 DSEL DTL E2F4 EBF1 EBNA1BP2 EDEM3 EDNRA EHD1 EIF2AK3 EIF4G1 ELMO3 EMG1 EPM2AIP1 ERAP2 ERG ESR1 ESRP1 ETS1 EYA1 F11R FAIM2 FAM117B FAM120A FAM91A1 FCGR3B FEZF2 FGF13 FGFR1 FHL1 FKBP8 FOS FOXG1 FTHL17 FUS FUZ FYB2 FZD4 GATA3 GCC1 GCGR GLRX5 GNAO1 GNPDA1 GPR183 GPRC5B GRK5 GSTM3 GTF2IRD2B H3-3A HAPLN3 HDAC4 HDAC6 HEBP1 HLA-A HLA-DQA2 HLA-DRB1 HLA-DRB3 HMG20B HMGB3 HNRNPA1 HNRNPM HOXA2 HOXB8 HOXC11 HOXC12 HS3ST2 HS3ST4 HYOU1 ICAM3 ID2 ID3 IDH3B IER2 IFI27 IKBKE IL12RB2 IL1B IL1R1 IL1RAPL1 IMP4 ING3 INSM1 INSRR IRF3 IRX6 ITGBL1 JMJD1C KANK2 KANSL1L KCNJ11 KCNN2 KCNN3 KCTD13 KDM4A KEL KIF12 KIF2A KIT KLF2 KLHL17 KLK9 KPNA3 KPNA6 KRT4 LAMTOR5 LEF1 LEUTX LGALS3BP LIF LIMA1 LIMD1 LIME1 LIMK2 LRCH2 LRMDA LRP5 LRPPRC LRRFIP2 LTA4H LYN MAB21L3 MAF MAFF MAG MAGED2 MAGEL2 MAN1A1 MAPK11 MATN2 MBNL1 MBNL2 MBOAT7 ME1 MED13 MEF2C MEGF11 METTL18 METTL9 MFAP4 MFSD2A MINK1 MLF2 MMRN1 MOSMO MRPL13 MRPL38 MRPL51 MRPS22 MT3 MYBPH MYEOV MYO18A NAA60 NAAA NAT2 NCOA3 NCOA5 NDP NDUFA8 NDUFS5 NDUFS6 NEBL NEDD4L NEK10 NFATC4 NFE2L3 NFIX NFYA NFYC NHERF1 NIPBL NLRP2 NMU NODAL NOS1 NPAS3 NPFF NPTN NR1D1 NRP1 NRXN3 NSRP1 NUB1 NUP107 NXF3 NXN OAS1 ODF1 ODF2 OMP OR11G2 OR4D10 OS9 P2RX5 P3H1 PAFAH1B1 PAFAH1B3 PATL1 PBX2 PCDH7 PCDH9 PCDHB11 PCTP PCYOX1 PDHA2 PDK4 PDLIM1 PDLIM5 PEX11B PFN2 PGM2L1 PHKA2 PICALM PIGW PIP4K2B PKD2L1 PKLR PLA2G4B PLAC1 PLK2 PLLP PLN PLOD1 PLOD3 PLPP2 PLPP3 PMEPA1 PNPLA8 POMC POU2F1 POU3F3 PPBP PPP1R12A PPP1R13B PPP2R3C PRADC1 PRDM10 PRDM12 PRLH PRRC2C PRRG2 PRSS8 PSAP PSEN1 PSMA8 PSMB10 PSMC5 PSMD10 PSMD13 PSMD9 PTGFR PUDP PYCARD QRICH1 RAB26 RABL6 RAC2 RAE1 RAG2 RALY RAP1B RASGRP2 RASGRP3 RASL10A RBL1 RBMS1 RELB RELN RET RHBDL3 RHOD RHOG RNASE4 RNASET2 RNF216 RNF31 RNGTT RORC RPL13 RPL13A SAMTOR SASH1 SAXO6 SCG2 SCN4B SCN5A SELE SERPINI2 SEZ6L2 SH3TC1 SHTN1 SIRT2 SIX2 SLC18A2 SLC1A1 SLC24A3 SLC26A7 SLC2A10 SLC5A6 SLC6A6 SLX4IP SMAD7 SMARCC1 SMPDL3B SNX12 SNX16 SNX22 SNX25 SOCS1 SORL1 SOX10 SOX13 SOX2 SP3 SPOCK2 SPRY2 SPRYD3 SPTLC2 SRM SRSF2 ST3GAL2 ST3GAL5 ST6GAL1 STARD7 STK35 STOML2 STXBP6 SYCP2 TARS2 TBC1D10C TBC1D12 TBL1X TEAD2 TFB1M TFDP2 TGM1 TGM3 TGM6 THAP5 THBS2 TICAM2 TIMM10 TIMMDC1 TLCD3B TLR7 TM7SF2 TMED2 TMEM150A TMEM158 TMIGD1 TMX1 TNFAIP8 TNFRSF18 TNFRSF19 TNFRSF21 TNFSF11 TNFSF14 TNNI3K TNPO2 TOPORS TOR1A TOX3 TPCN1 TPCN2 TPT1 TRAF3 TRIM25 TRIM5 TRPC7 TSC22D3 TSLIG3A TSPAN18 TSPAN2 TSPAN6 UBASH3B UBE2C UBE2D1 UBE2H UBE2S UBE4B UBXN11 UPF1 UQCRH USP1 USP15 USP22 USP9X VAMP4 VASH1 VAT1 VCAM1 VEGFC VPREB3 WDFY3 WDTC1 WNT16 WWC2 YOD1 ZBTB14 ZBTB16 ZCCHC24 ZCCHC3 ZCCHC7 ZFAND3 ZFP36 ZFPM1 ZFX ZNF274 ZNF318 ZNF410 ZNF689 ZNF827 ZSCAN18 ZSWIM9
Column: EMS117977-supplement-Supplementary_Data2.xlsx-6235_preselected_GeneSets-Unnamed_231
Caption: run the final BubbleMap analysis, we used a total of 24 selected gene sets (**Supplementary Data 2**)

Genes (547): A2M ABCG2 ABHD2 ABLIM1 ABLIM3 ACAN ACE2 ACTC1 ACVR1C ACVR2A ADAM9 ADD2 ADIRF ADO ADRA1B ADRA1D AGER AGT AGTR1 AK5 ALOX5AP AMHR2 AMOT ANKRD42 AOPEP AP1G1 APEX1 APLP2 APOBEC1 AQP1 ARHGAP24 ARHGDIA ARHGEF18 ARHGEF28 ARPC2 ARRDC2 ARRDC3 ASPH ATOH8 ATP1B2 ATP5MC1 AURKA B3GALT2 BASP1 BCL2L1 BDKRB1 BMP7 C11orf87 C19orf73 C1orf116 C1orf21 C2CD3 C3 C3AR1 CA7 CAB39 CALD1 CALHM2 CALY CAMK2B CAMK2D CAPN12 CARD11 CARMIL2 CASP1 CBL CBX3 CCDC60 CCL15 CCL25 CD36 CD4 CD40LG CD80 CD83 CD9 CDC37L1 CDC40 CDC5L CDH26 CDH6 CDH9 CDK2AP1 CDK5R1 CEBPB CELF1 CFAP20 CFL2 CHD6 CHMP4B CHRNE CHST2 CHST8 CIMAP1C CLC CLCA1 CLCN4 CLDN24 CLEC10A CLN8 CLPTM1 CLTCL1 CMTR2 COL1A2 COL4A5 COL6A2 COMMD3 COPS5 CORO6 COX8A COXFA4 CPN2 CREB1 CREB3 CRIP2 CRLF1 CSF1R CSTF3 CTNND2 CTSB CTSE CWF19L1 CXCL2 CXCL8 CYB5A CYB5R4 CYP46A1 CYSLTR1 DACH1 DDIT4 DDR1 DDR2 DDX5 DEFA1B DEFB107A DHRS2 DHRS3 DLL4 DNAH9 DNAJB2 DPY30 DPYSL2 DPYSL5 DRAM2 DRD3 DRG1 DSC2 DVL2 DYNC1LI1 DYRK1A E2F4 ECHS1 EDA EDN1 EGR1 EGR2 EHD4 EIF2AK2 EIF4G1 EMSY ENO1 EPHA7 EPN2 EPO EPX ERCC6 ERG ERO1A ERRFI1 ETNK1 EXOSC2 F12 F2R FAF1 FAM174A FASTKD4 FBP1 FEN1 FER FERMT2 FEZF2 FGFR3 FHOD3 FKBP4 FLT4 FOXA1 FOXQ1 FSIP2 FYN GABRR2 GAL GALP GAN GCH1 GDE1 GDPD5 GFAP GFI1 GGA1 GGA2 GH1 GHDC GNAI1 GNAO1 GNG10 GP1BB GPN1 GPR119 GPR21 GSPT1 GSPT2 GSTP1 GTF3C2 GTPBP2 GZMB HAND2 HAUS7 HCK HCN4 HERPUD1 HES1 HLA-DQA1 HMGA1 HMGCL HOXC11 HPN HRC HS3ST2 HS3ST4 HS3ST5 HS6ST2 HSD11B1L HSPA9 HSPE1 HYAL2 HYI ID3 IFI16 IFITM2 IFNA10 IFNL1 IFT43 IGF1R IGFBP1 IGFBP5 IL13RA1 IL1R2 IL34 IL6ST IMPDH1 INSM1 IP6K3 IPO7 IRX2 ITGA5 ITM2A ITPR3 JAK1 JAK2 JAK3 JAM3 JAML JMJD1C JRK JUN KANSL1L KCNK3 KIF5B KIT KLF5 KLHL17 KLK15 KLRC4-KLRK1 KRT13 LAMP3 LAMTOR3 LCOR LCP1 LETM2 LGALS1 LGALS3BP LHFPL2 LIPG LMO2 LPL LRIF1 LTA LTC4S LUM LYST MAP1LC3C MAP2K1 MAP3K3 MAPK12 MAPT MBNL2 MEF2C METTL6 MINK1 MLC1 MLLT10 MLST8 MMP24 MOSMO MPP1 MPST MR1 MRPL18 MRPL33 MSH2 MX2 MXI1 MYLK MYO1F MYOG MYOM1 MZB1 NADK2 NCAPG NDUFB3 NDUFC1 NECAP2 NEFM NELL2 NFAT5 NFATC3 NFATC4 NFKB1 NFYB NHERF1 NINJ2 NIPBL NKIRAS1 NLN NOS3 NOTUM NPPA NR3C2 NR4A3 NREP NRL NRP1 NSG1 NTM NUCLEOLIN NUP155 NUP58 NUP98 ODF1 OGT OLFM1 ONECUT1 OR2L13 OR5AU1 OSBP OSBPL1A OSTM1 P2RX4 P4HA3 PABPC1L PAFAH1B1 PALM2AKAP2 PAX3 PBX1 PCBP2 PCDH1 PCLAF PCYOX1 PDE2A PDE7A PDGFC PDGFRA PDLIM5 PDZK1 PEX11B PFKM PGAP4 PHC2 PHF6 PIP4K2C PKIG PLA2G1B PLCD3 PLCG1 PNKD PODXL2 POLA1 POLD1 POSTN POU2F1 POU2F3 POU3F2 POU3F3 PPFIA3 PPM1A PPM1F PPP2CA PRC1 PRDX5 PRDX6 PREPL PRODH PSAP PSD PSMB1 PSMD7 PSME3 PTCHD1 PTGR3 PTK2 PTMS PTPN2 PTPRE PUS1 QPRT RANBP2 RAPGEFL1 RBM14 RBM3 RBPMS REEP3 REL RELL2 REST RFC5 RGS14 RHCG RMI2 RNF122 RNF19A RNF19B RPL23 RPL23A RPL8 RPS26 RRAGA RRAS2 RRM2 RUNX1 RUNX2 S100A9 S1PR3 SCCPDH SCN11A SCRN1 SDC1 SDHD SEL1L3 SGK3 SIGMAR1 SIRT3 SKP1 SLAIN1 SLC13A3 SLC25A46 SLC25A5 SLC2A3 SLC39A7 SLC40A1 SLC9A1 SLCO3A1 SMARCA2 SMARCAD1 SP4 SP7 SPACA6 SPAG9 SPN SPRR4 SSB STAMBP STAP1 STK39 SULF1 SUMO1 SUPT6H SUSD4 SV2B SVIP SYCN SYNC SYNJ1 SYT1 SYT11 TANC1 TAP1 TDRD5 TGFB1 TGM7 THAP11 TIMP1 TLR2 TM9SF1 TMEM106B TMEM150A TMEM184A TNFRSF11B TNFRSF8 TNFSF14 TNRC6A TP53 TP53I3 TP63 TPCN1 TPM4 TRMT1L TRPS1 TSPAN7 TSPO TTC39A TUBGCP4 TXNDC12 TXNDC8 TXNL1 UBE2E3 UBE2H UBE2N UBE2Q2 UBE2Z UBE3C UFD1 UQCRH USP18 VAMP3 VCAM1 VCP VIM VPS33B VPS35 VSNL1 VWA1 WDFY1 WDR11 WDTC1 WFDC13 WIPI2 YME1L1 YWHAQ ZDHHC12 ZFX ZMYND10 ZNF512B ZNF638 ZNF646 ZNF827 ZPBP2 ZSWIM9
Column: EMS117977-supplement-Supplementary_Data2.xlsx-6235_preselected_GeneSets-Unnamed_232
Caption: run the final BubbleMap analysis, we used a total of 24 selected gene sets (**Supplementary Data 2**)

Genes (543): AACS ABHD10 ABHD15 ABLIM1 ACKR3 ACOX1 ACSL1 ADCY7 ADGRF5 ADRM1 AGO2 AGR2 AGTPBP1 AHR AIFM2 AIMP2 AK1 AKIRIN2 ALDH1A1 ALDOA AMD1 AMER1 AMT ANAPC15 ANGPT1 ANGPTL2 ANKRD10 ANO10 ANXA5 AP1G2 AP5S1 APEX1 APMAP APOBR APOL1 AQP1 ARFRP1 ARHGDIA ARL3 ARPP21 ASAP2 ASCL4 ASPM ATP1B3 ATP5MC1 ATP5MC2 ATP5MC3 ATP5PB ATP6AP2 ATXN2 ATXN7L1 ATXN7L2 AVPR2 AZI2 B3GALT2 BABAM2 BAZ1B BCL11B BCL2 BCL2A1 BIN2 BRINP3 BTN2A1 C1orf116 CA7 CACNA1H CACNA1I CALCRL CAMKMT CASP4 CASP9 CCL14 CCL18 CCN1 CCPG1 CD14 CD3G CD4 CD59 CD80 CD9 CDC25A CDH2 CDH5 CDK1 CDK5RAP3 CDKN1A CEBPE CEMIP CENPI CEP120 CEP95 CERS4 CHD2 CHMP4A CHPT1 CHTOP CILK1 CIP2A CITED2 CKLF CLDN3 CLDN5 CLNK CLTC COL12A1 COL1A1 COL1A2 COL4A5 COL6A3 COLQ COQ10B COX8A CPEB3 CPLX2 CPXM2 CRIM1 CRLF3 CRTAC1 CSF2RA CSNK1D CST1 CTNND2 CUX1 CXCL13 CXCL16 CYLD CYP26B1 DALRD3 DDX3X DHRS3 DLST DNAJC8 DTX3 DYNC1LI1 E2F7 EBNA1BP2 ECE1 EDAR EDN2 EGR1 EHD1 EHD2 EHD4 ELANE ENC1 ENPP2 ERAP1 ERBB3 ERF F2R FAIM2 FAM120C FAM24B FANCL FAP FAXC FBXO40 FCN3 FCRL4 FEZ1 FEZF2 FGA FGF8 FGFR2 FH FHL1 FILIP1 FJX1 FLCN FMOD FNBP1 FXYD3 FZD5 G6PC1 GABARAP GABRA1 GABRB3 GABRQ GALE GALNT17 GBP4 GEMIN8 GEN1 GH2 GOT2 GPD2 GPR155 GPR3 GPRC5B GPRC5C GRAMD1C GRB10 GRSF1 GTF3C3 HBD HDDC3 HLA-C HLA-DRA HMBOX1 HMCN1 HMGA1 HMGA2 HMOX1 HNRNPH1 HNRNPK HOXB8 HOXC13 HS3ST2 HS3ST5 HS6ST3 HSH2D HSPB2 HTRA1 ICAM3 ID3 IER3 IFNA5 IFT122 IGF2 IL13 IL17RB IL17RE IL1R1 IL23R IL33 IL36G IL4 IMMP1L IMP3 INSIG1 IRF2BP1 IRF4 IRX4 ISL1 ITGB1BP2 ITGB5 ITPKB IVNS1ABP JAML JPT1 KCNJ6 KCNMA1 KDM1A KDM3A KIAA0040 KIF1C KIF23 KLF2 KLK9 KLKB1 KMT2E KPNB1 KRT17 KRT18 KYNU LAP3 LBX1 LCK LCP1 LCP2 LDB2 LPAR3 LPGAT1 LPXN LRRC46 LRRFIP1 LTB LYPD1 LYPD3 MAGEB3 MAGEH1 MAL2 MAP1B MAP2K2 MAP3K1 MAPK13 MAPK9 MAPRE2 MARCO MBNL1 MC4R MCUR1 MED26 METAP1D MGAT2 MGP MGST3 MICAL3 MICU1 MID1 MINK1 MLC1 MOCOS MREG MROH7 MRPL1 MSH2 MSH5 MUC22 MYCBP2 MYL12B MYL3 MYL6B MYO1G MYOF MYOG NADSYN1 NANOS1 NARF NCK2 NDFIP1 NDP NDST1 NDUFS3 NEDD4L NEK3 NFATC4 NFIX NFYB NGF NHERF1 NIPBL NKRF NMT1 NNT NOD1 NOXA1 NPAS4 NPY1R NR2C2AP NR3C1 NRG1 NRIP3 NUDT7 NUP153 NUP37 OCIAD2 OMG OPALIN OR4M2 OR51E2 OR8B4 OTULINL OTX2 OXR1 PAX1 PCK2 PCOLCE2 PCSK4 PCYT1B PDGFRA PHF6 PHIP PIK3R1 PIK3R5 PIP4K2C PLD1 PLP1 PLSCR3 PPM1A PPM1F PPP1R12C PPP1R15A PPP2R2A PPP4C PRKCD PRKCG PROM2 PROS1 PRPSAP2 PRR5L PRRT3 PRSS12 PSMC3 PSMD8 PSME2 PTCHD1 PTMA PTMS PTPN7 PTPRD PURA PURG PYCARD PYCR1 QSOX1 RAD1 RANBP1 RAP1A RBFA RCAN1 RDH10 RFX1 RGS4 RHBG RHOT1 RIPOR1 RMI2 RNASE4 RND2 RNF135 RNF168 RNF19A RNF19B RPA3 RPL18 RPL36 RPS11 RPS21 RPS6KA1 RRP15 RRP8 RSAD2 RTL3 RUBCNL RXFP3 RXRA RYR2 SAC3D1 SAMHD1 SAP130 SC5D SCCPDH SCG2 SCNM1 SCRN3 SEC23A SELP SERINC2 SERPINB5 SH3BP4 SHKBP1 SINHCAF SIRT3 SIX3 SKP2 SLC12A4 SLC17A3 SLC29A1 SLC35A3 SLC35E4 SLC38A6 SLC39A7 SLC41A1 SLC67A1 SLC7A13 SLCO5A1 SLIT3 SMG7 SMOC1 SMPD3 SMS SMUG1 SOCS5 SOX5 SP3 SP6 SPACA6 SPACA9 SPG7 SPINK5 SPOCK2 SPON1 SRC SRGN SRSF8 SSBP3 SSR4 SSX3 STRN3 STXBP2 SVBP SYT3 TAC1 TBCC TCEAL5 TCIRG1 TCN2 TEAD1 TEAD3 TERF2 TEX35 THBS1 THOC2 TICAM1 TIMM22 TIMM8A TIMP1 TM2D2 TM9SF3 TMC3 TMEM176A TMEM229B TMEM51 TMUB1 TMX1 TNFRSF19 TNFRSF1B TNFRSF4 TNXB TPM2 TPM3 TREM1 TRIP11 TRIP12 TRMT2B TRPM8 TTC39B TUBG1 TWF1 TXNRD1 TYSND1 UBA52 UBE2B UBE2D1 UBE3A UBE4B UBP1 UBXN1 UCHL5 UNC45A USP25 VANGL1 VAT1 VDAC3 VILL VPS35 VPS37D VTCN1 WASL WBP1L WDTC1 WNT11 XCL1 XRCC4 YARS1 YWHAZ ZFP36L2 ZMIZ1 ZNF525 ZNF622 ZNF668
Column: EMS117977-supplement-Supplementary_Data2.xlsx-6235_preselected_GeneSets-Unnamed_233
Caption: run the final BubbleMap analysis, we used a total of 24 selected gene sets (**Supplementary Data 2**)

Genes (537): ABCA2 ABCD3 ABHD11 ABHD13 ACAD11 ACE ACOX1 ACSL3 ACSS1 ACTC1 ACVR2A ADAM10 ADAMTS12 ADAMTS15 ADGRA3 ADGRG6 ADHFE1 ADIPOR2 ADRA2A AGAP1 AGER AIFM3 AKAP9 AKIRIN2 ALDH7A1 ALDOC ALLC AMH AMMECR1 AMOTL2 AMPD2 ANK2 ANXA5 ANXA7 AP2M1 AP3M1 APCS APLP1 APLP2 APOBEC1 APPL1 AQP1 ARF6 ARHGAP18 ARIH2 ARL3 ARPC2 ATP1A1 ATP5F1C ATP5F1D ATP5MC3 ATR ATXN1 ATXN7L1 AXL B4GALNT4 BAHD1 BBOX1 BCL3 BEND4 BMPR1B BRINP3 BTBD10 BTN3A1 BTN3A2 BTRC C12orf57 C1QTNF7 C1S C1orf21 C2orf69 C7 CA9 CACNA1H CACNA1S CALD1 CALR CAMK2G CASP3 CAST CAT CCDC107 CCDC158 CCDC50 CCDC9B CCL18 CCL25 CCM2 CCNB1 CCND1 CCT6B CD33 CD34 CD40 CD48 CD96 CDC6 CDH1 CDH6 CDK13 CDK2 CDK5 CEBPB CEBPE CEBPG CELF4 CEP41 CERT1 CFHR2 CFL2 CGNL1 CHD4 CHL1 CHRM1 CHST1 CHST2 CIDEB CLASRP CLEC4E CLEC7A CLVS1 CNNM3 CNTN1 COL19A1 COL1A2 COL4A2 COL4A4 COL6A5 COX10 COX5B COXFA4 CPS1 CRABP1 CREB5 CREBZF CRIM1 CRK CRY2 CRYBG2 CSAD CSNK2B CST11 CST3 CTNND1 CTSV CTSZ CTTNBP2NL CX3CL1 CXADR CXCL10 DAB2 DAP DCHS1 DCT DCX DDX1 DEFB118 DEPDC7 DIO2 DMAP1 DMRT1 DNAAF4 DNAJA3 DNAJB9 DNAJC17 DNMBP DPF2 DPF3 DTNBP1 DUOXA2 DUSP23 DYNC2I1 EBF1 EDN3 EFNB1 EGF EGLN3 EHD1 EIF2AK2 EIF2S1 EPB41L5 EPG5 EPS8 ERAP1 ERFE ERG ERLIN1 ERN1 ERO1A ERRFI1 EWSR1 EYA1 F3 FAM174A FAS FCN3 FEZF2 FGD1 FKBP5 FN3K FOS FOXJ1 FPR1 FRY FTHL17 FUCA2 FZD3 GAA GALK1 GALNT15 GAPT GEN1 GGPS1 GHRHR GHRL GJA1 GLCE GNAI1 GNAO1 GPRC5B GPT GRB2 GRIK2 GRIK5 GTF2F1 GTF3C2 GTPBP8 GYPA HAS2 HAX1 HEPH HIGD2A HMCN1 HMGA1 HOXC11 HP1BP3 HPS4 HSBP1 HSPA1B HSPA2 HSPD1 HYPK ICA1 ICAM1 ID4 IER3 IFITM1 IFT81 IGF1R IGL IKBKB IL10 IL2RA IL36R IL6ST INPPL1 INSM1 IRF1 IRS1 ITGAL ITGB1BP2 KANSL1L KCNE1 KCNN3 KCNN4 KCNQ5 KDM3A KIF1B KIF26B LAPTM4B LEMD3 LEPROT LIMD1 LINGO2 LMBR1L LOX LPXN LSR MAF MAFF MAN1C1 MAP1A MAP2K6 MAP4 MARCHF1 MBNL2 MCMBP MDK MED1 MED27 MEPCE MEX3C MICAL3 MICALL2 MITD1 MMACHC MMP16 MMP8 MRPL28 MRPS18A MRPS22 MS4A2 MT2A MYBPC1 MYCT1 MYDGF MYLIP MYO6 MYO7A MZB1 NAXD NCBP1 NCDN NCF1 NDP NDUFB3 NEDD9 NFAT5 NFATC1 NFIX NFKB2 NFRKB NID1 NIN NINJ1 NIPBL NLRC3 NLRP3 NOS1 NOS3 NOX4 NR2F6 NR3C2 NR4A1 NRGN NRP1 NUP58 NUP62CL NUP93 ODF2 OLFM4 OR10K1 OR4F6 OR52A1 OSBPL1A OSGIN1 OTX1 OXA1L P2RX3 PAFAH1B2 PANK3 PARP9 PATL1 PAX2 PCDH8 PCDHGA1 PDCD4 PDLIM5 PDP1 PELI2 PERP PHB2 PHF2 PIGW PIK3C2A PIK3CA PIK3R1 PIK3R3 PINK1 PLCB1 PLXNB2 PMEL PON1 POU3F2 POU3F4 PPIF PPM1A PPME1 PPP1R15A PPP2R2A PPP2R5C PRC1 PRDM12 PRDX6 PRELID1 PRICKLE2 PRKAR1A PRKCD PRKCQ PROS1 PRPF4 PRRC2C PRSS3 PSMD7 PSMD9 PSME3 PSME4 PTCHD4 PTGER4 PTK2B PTP4A3 PTPRE PURB PYCARD RAB21 RAB3IL1 RAC3 RAP1B RARS2 RASD1 RASSF7 RBBP6 RBIS RBM22 RFX4 RNASE2 RNF139 RNF213 RNH1 RPLP1 RPS10 RSF1 RSPH14 RTL10 RTN4RL1 RTN4RL2 RUFY1 SCG2 SCGB3A2 SCN5A SDCBP SEC14L1 SESN3 SET SETD2 SHC3 SIN3A SIRT1 SKP1 SLAIN1 SLBP SLC12A5 SLC12A8 SLC1A1 SLC1A3 SLC2A2 SLC41A1 SLC6A5 SLCO2B1 SMAD7 SMN2 SMPD1 SNX27 SNX3 SNX9 SOX2 SOX6 SP6 SPAG16 SPRY2 SRC SSBP2 SSBP4 ST14 ST3GAL4 STC2 STRN4 SULT1A1 SUMO2 SUN2 SYNPO SYNPR SYT3 TAC1 TACR2 TBC1D4 TBK1 TCF7L2 TDG TEAD2 TEAD4 TGM5 THOC6 TIMP2 TLCD1 TLL2 TMEM229B TMEM259 TMEM67 TMEM71 TNF TNFRSF10D TNFRSF19 TNIP2 TNNC2 TOMM70 TOR1AIP1 TRA2A TRAF5 TRIB1 TSPAN3 TSPYL5 TTC27 TTK TTLL7 TUBA4A TUFT1 TXNDC9 TYSND1 UBA7 UBE2D2 UBE4A UBR5 UCN UGGT1 UQCRH UROC1 UTP18 UTRN VAPB VCAM1 VEGFA VHL VIP VPS54 WBP1L WDR43 WDTC1 WFS1 WNT16 WT1 XRN1 YARS1 ZCCHC2 ZFYVE26 ZNF436 ZNF536
Column: EMS117977-supplement-Supplementary_Data2.xlsx-6235_preselected_GeneSets-Unnamed_234
Caption: run the final BubbleMap analysis, we used a total of 24 selected gene sets (**Supplementary Data 2**)

Paper: PMC7610367 (part 9 of 42)
